Paper: PMC5780024
Source: Rummagene, which extracts columns of genes from supplementary tables. Genes are given as human symbols even where the study used another organism, and not in the table's order.

Column: or-38-05-2717.nxml--Gene_name
Caption: P=0.0336. In addition, gene co-expression analysis revealed that RAF1 was significantly co-expressed with SPRY4 (**Table III**)  The co-expession genes with SPRY4 ranked by cBioPortal databaseRAF1NRG1EIF4G1PRKAA1_PT172ARAF_PS299MYH11PGRGATA3BAXADARRAB25IRS1ANXA7PARK7
Genes (29): APOE, BARHL1, CALR, CASZ1, DPF1, GNAI2, GPR20, GRB2, H2AX, JADE2, MARVELD1, MYADM, NACC1, NRGN, POFUT2, POU3F1, PRSS22, PRX, RAB11B, SACK1H, SCAMP4, SIGLEC12, SLC11A1, SPRY4, SRCIN1, SYNGR1, TACC3, TOR4A, ZNF385A

Column: or-38-05-2717.nxml--Gene
Genes (12): ADAR, ANXA7, BAX, EIF4G1, GATA3, IRS1, MYH11, NRG1, PARK7, PGR, RAB25, RAF1
